Gene lists read by software from the paper's tables and supplementary files (Rummagene). Names were converted to human gene symbols, whatever the organism studied; row order is not kept.

Genes (49): VWF C4BPB F13A1 C4BPA MMP3 FERMT3 BTD KNG1 XPNPEP1 APOA4 TPM4 SERPINA3 COMP LPA FETUB TNXB BDNF LUM SPP2 PZP SHBG KLKB1 SERPINA1 HGFAC APOA1 MBL2 CRP PRDX2 AMH PLTP A1BG SELL PROS1 PROZ LCAT WDR1 ITIH4 QSOX1 ORM1 APOD ECM1 APOA2 NRP2 ITIH3 APOC1 MASP2 LBP APOB ERVMER34-1
Column: 41598_2022_7160_MOESM2_ESM.xlsx-Table_S1_mass-Unnamed_3; 41598_2022_7160_MOESM2_ESM.xlsx-Table_S3_ANOVA-Unnamed_3; 41598_2022_7160_MOESM2_ESM.xlsx-Table_S4_Medication_effect-Unnamed_3; 41598_2022_7160_MOESM2_ESM.xlsx-Table_S4_Medication_effect-Unnamed_11
Caption: were no significant differences between subgroups of BP in HAM-D, YMRS, and CGI-S (Table **S2**)  Supplementary Tables

Genes (22): ITIH4 HGFAC TPM4 APOA2 MBL2 LUM GSN CHL1 MASP2 BDNF ERVMER34-1 APOA1 F10 A1BG KNG1 KLKB1 QSOX1 VWF BTD PRDX2 CHGA B2M
Column: 41598_2022_Article_7160.nxml--Gene_name
Caption: Among the 143 target peptides (85 proteins), **2**  Differentially expressed peptides identified by LC-MRM analysis between HC, BP, and BD-IIp-value (ANCOVAa)CHGAQSOX1TPM4A1BGVWFF10KNG1KLKB1ITIH4MASP2APOA2CHL1BDNFGSNLUMBTDHEMOHGFALYSCMBL2APOA1B2MCHLEPRDX2

Paper: PMC8873249
